Paper: PMC12732208
Source: Rummagene, which extracts columns of genes from supplementary tables. Genes are given as human symbols even where the study used another organism, and not in the table's order.

Column: dddt-19-11411.nxml-Table_1-Genes
Genes (9): CLEC7A, SPP1, IRF8, GAPDH, NT5E, MNX1, CD53, CX3CL1, SELPLG
